Paper: PMC10948510
Source: Rummagene, which extracts columns of genes from supplementary tables. Genes are given as human symbols even where the study used another organism, and not in the table's order.

Column: 428_2023_Article_3702.nxml-Table_1-Target
Genes (10): MET KIT ALK RET ERBB2 PIK3CA CD274 EGFR ROS1 BRAF
